Source: Rummagene, which extracts columns of genes from supplementary tables. Genes are given as human symbols even where the study used another organism, and not in the table's order.

Genes (6): RNF2, FANCF, EPHA8, CCR5, IL2RG, EPHB3
Column: Supp_FileS1.csv--Unnamed_4; Supp_FileS2.csv--Unnamed_3; Supp_FileS5.csv--Unnamed_3; Supp_FileS3.csv--Unnamed_3; crispr.2020.0053.nxml--gRNA
Caption: **Supplementary File S1**  Supplemental data

Paper: PMC7757695
